Paper: PMC3091668
Gene lists read by software from the paper's tables and supplementary files (Rummagene). Names were converted to human gene symbols, whatever the organism studied; row order is not kept.

Column: 1471-2164-11-472-S1.XLS-Sheet1-Unnamed_1
Caption: to be homologous to known immune-relevant genes in other species (Table 3, Additional file **1**)  Additional file 1Table S1: Details on immune-relevant genes/homologues in L. japonicas  Click here for file
Genes (442): A2M ABCF1 ABCF2 ABCF3 ACKR3 ADGRE1 ADGRL4 ADORA2A ADORA2B AGXT2 AMBP ASB1 ASB12 ASB13 ASB2 ASB3 ASB5 ASB6 ASB7 ASB8 BAK1 BCL10 BCL2 BCL2L1 BCL3 BCL6 BCL7A BCL9 BCLAF1 BIVM BRINP2 BRINP3 CARD11 CARD9 CARMIL1 CARMIL3 CASP1 CASP2 CASP3 CASP6 CASP7 CASP8 CASP9 CCBE1 CCL14 CCL19 CCL2 CCL3 CCL4 CCL7 CCR2 CCR3 CCR4 CCR5 CCR6 CCR7 CCR9 CDC16 CDC20 CDC23 CDC27 CDC37 CDC42 CDC5L CDC6 CDC7 CEBPD CEBPE CEBPG CEBPZ CFB CFH CFI CIITA CLCN4 CLCN7 CR1 CR2 CRLF1 CRLF3 CSF3R CX3CR1 CXCL14 CXCL6 CXCL8 CXCR3 CXCR4 CXCR5 DMBT1 DSTYK EBI3 EDIL3 EFEMP1 EFEMP2 EGFL7 EGFR EGR1 EGR2 EGR3 EPO FAM3A FAM3C FBXL3 FBXL4 FBXL5 FBXL6 FBXL7 FGF1 FGF2 FGFR1 FLT1 FLT4 GATA1 GATA2 GATA3 GATA5 GATA6 GDF11 GDF6 GFI1 GFI1B GLIS2 GPR183 HBEGF HDAC1 HDAC10 HDAC11 HDAC2 HDAC3 HDAC4 HDAC5 HDAC6 HDAC7 HDAC8 HDAC9 HMGA1 HMGA2 HMGB1 HMGB2 HMOX2 HSCB HSPA1A HSPA8 HTR5A IFI44 IFIT1 IFNA1 IFNAR2 IGLL1 IGSF1 IGSF3 IGSF6 IL10 IL11 IL15 IL16 IL18 IL1B IL1R1 IL21R IL2RA IL34 IL6R IL7R IRAK1 IRAK2 IRAK3 IRAK4 IRF2 IRF3 IRF4 IRF5 IRF6 IRF7 IRF8 ISLR JAG1 JAG2 JAK1 JAK2 JKAMP JUN JUNB JUND KDR KIF13A KIF13B KLF1 KLF11 KLF12 KLF13 KLF15 KLF2 KLF3 KLF4 KLF6 KLF7 KLF8 KLF9 LBP LITAF LRBA LRRC14 LRRC15 LRRC17 LRRC20 LRRC23 LRRC28 LRRC32 LRRC38 LRRC39 LRRC4 LRRC40 LRRC41 LRRC42 LRRC45 LRRC47 LRRC56 LRRC57 LRRC58 LRRC59 LRRC61 LRRC69 LRRC8A LRRC8C LRRC8D LRRC9 LRRCC1 LRRK1 LRRK2 MAP2 MAP3K11 MAP3K14 MAP3K15 MAP3K2 MAP3K3 MAP3K5 MAP3K6 MAP3K7 MAP3K8 MAP3K9 MAP4 MAPK1 MAPK11 MAPK12 MAPK13 MAPK14 MAPK15 MAPK3 MAPK6 MAPK7 MAPK8 MAPK9 MAPT MASP1 MAST1 MAST2 MAST3 MAST4 MASTL MEGF6 MEGF8 MEGF9 MFSD6 MOK MPL MX1 NAT8 NCK1 NCK2 NFAT5 NFATC1 NFATC2 NFATC3 NFATC4 NFKB1 NFKB2 NFKBIL1 NFRKB NKAP NKRF NLRP1 NLRP3 NOD1 NOD2 NOS1AP NOSIP NR2C1 NR2C2 NR2C2AP NRROS PCGF1 PCGF2 PCGF3 PCGF5 PCGF6 PDGFA PELI1 PELI2 PELI3 PHB1 PHB2 PIDD1 PIGR PKM PPM1A PPM1B PPM1D PPM1F PPM1G PPM1H PPM1K PPM1L PPP1R13B PPP1R37 PSME2 PSME3 PSME4 RAP1A RAP1B RFX1 RGCC RGS1 RGS11 RGS12 RGS14 RGS16 RGS18 RGS19 RGS2 RGS20 RGS3 RGS4 RGS5 RGS7 RGS8 RGS9 RIPK1 RIPK2 RIPK3 S100A1 SELENOH SELENOK SELENOM SELENON SELENOO SELENOS SELENOT SMAD1 SMAD2 SMAD3 SMAD4 SMAD5 SMAD6 SMAD7 SMAD9 SNED1 SOCS1 SOCS2 SOCS3 SOCS4 SOCS5 SOCS6 SOCS7 SP1 SP2 SP3 SP4 STAT1 STAT6 SUPT4H1 SUPT5H SUPT6H SVEP1 TAB1 TAB2 TAB3 TBK1 TBX2 TBX3 TBX5 TBX6 TDP2 TGFB1 TGFB2 TGFB3 TLR1 TLR2 TLR3 TLR4 TLR5 TLR6 TLR7 TLR8 TLR9 TMED1 TMED2 TMED3 TMED4 TMED5 TMED7 TMED8 TMED9 TNF TNFAIP1 TNFAIP2 TNFAIP3 TNFAIP8 TNFSF13B TNIP1 TNIP2 TONSL TP53BP2 TPM3 TRAF2 TRAF3 TRAF3IP3 TRAF4 TRAF5 TRAF6 TRAF7 TRIM2 TRIM3 TRIM7 TRIM8 TYK2 UBE2A UBE2C UBE2H UBE2K UBE2N UBE2O UBE2S UBE2T UBE2W UBE2Z VAV1 VAV2 VAV3 VEGFA VEGFC XCR1
